Paper: PMC7266286
Gene lists read by software from the paper's tables and supplementary files (Rummagene). Names were converted to human gene symbols, whatever the organism studied; row order is not kept.

Column: MOL2-14-1207-s005.xlsx-Table_S4-Table_S4_Variants_with_structural_consequences_in_genes_and_variants_in_TERT_promoter_identified_by_targeted_sequencing
Caption: based on literature data. We identified 200 variants with structural consequences (Table S1; Table **S4**)  Table S4. Variants with structural consequences in genes and variants in TERT promoter identified by targeted sequencing  Click here for additional data file
Genes (19): BRAF, TP53, ARID2, SETD2, CDKN2B, CTNNB1, NRAS, CDKN2A, BAP1, CUL1, ARID1A, NF2, INPP4B, KRAS, SMARCA4, LATS2, EGFR, KMT2D, TERT

Column: MOL2-14-1207-s004.xlsx-Table_S3A-Table_S3A_Deregulated_genes_between_molecular_subtypes
Caption: with fdr < 0.05, absolute fold change > 1.5, and AUC > 0.8 (Table **S3**)  Table S3. Deregulated genes between molecular subtypes (Table S3A) and associations to the different subtypes (Tables S3B‐D)  Click here for additional data file
Genes (67): KCNT2, PPL, SOX6, LUM, TCF4, WT1, IGFBP5, PDZK1IP1, PRKG1, UBE2C, DUSP10, UPK3B, LATS2, CD79A, SNAI2, C7, PDCD1LG2, MSLN, TERT, NRG4, VEGFC, CALB2, OXTR, TGFB3, OGN, ARID5B, DPYSL3, E2F8, SLC24A3, TNFSF4, PLLP, CLDN1, MARK3, AURKA, TMEM132A, PDGFD, CFAP263, VTN, VIM, CHL1, VNN1, TSPAN13, RHOJ, PTPN13, BUB1, THBD, ETS1, CYP4X1, CDKN2A, MKI67, PKHD1L1, ECM2, CA12, HLF, DAAM1, NHERF1, ADAM19, CD68, SFRP2, CDH2, CD274, ANKRD1, RRM2, LARP6, DSC3, CDKN2B, BAP1

Column: MOL2-14-1207-s004.xlsx-Table_S3B-Table_3B_Genes_deregulated_between_C1_and_C2_subtypes
Genes (23): DUSP10, PDCD1LG2, VIM, PDZK1IP1, CD79A, ARID5B, CD68, UPK3B, NRG4, ADAM19, ANKRD1, CALB2, MSLN, SOX6, NHERF1, RHOJ, SNAI2, VEGFC, VTN, ETS1, PPL, PLLP, CD274

Column: MOL2-14-1207-s004.xlsx-Table_S3C-Table_3C_Genes_deregulated_between_C1A_and_C1B_subtypes
Genes (31): CFAP263, VEGFC, TSPAN13, NRG4, THBD, SLC24A3, ARID5B, TMEM132A, CA12, UBE2C, SOX6, DAAM1, IGFBP5, VNN1, TGFB3, BAP1, CD79A, DSC3, MARK3, LARP6, PTPN13, TERT, C7, KCNT2, BUB1, CDH2, PLLP, CLDN1, DPYSL3, E2F8, AURKA

Column: MOL2-14-1207-s004.xlsx-Table_S3D-Table_3D_Genes_deregulated_between_C2A_and_C2B_subtypes
Genes (27): ADAM19, CDKN2A, LATS2, AURKA, CYP4X1, PTPN13, PKHD1L1, TNFSF4, WT1, HLF, TCF4, BUB1, CDKN2B, RRM2, UBE2C, CHL1, OXTR, C7, MKI67, TERT, OGN, ECM2, LUM, ARID5B, PDGFD, SFRP2, PRKG1

Column: MOL2-14-1207-s003.xlsx-Table_S2-Table_S2_Genes_of_the_targeted_sequencing
Caption: System (Illumina, Evry, France). Targeted sequencing focused on 21 genes and the TERT_prom (Table **S2**)  Table S2. Genes of the targeted sequencing  Click here for additional data file
Genes (21): SMARCA4, RBFOX1, SETD2, KRAS, CTNNB1, NRAS, BRAF, CDKN2B, NF2, EGFR, TERT, ARID2, TP53, KMT2D, ARID1A, HRAS, CDKN2A, INPP4B, BAP1, CUL1, LATS2
